Paper: PMC12702768
Gene lists read by software from the paper's tables and supplementary files (Rummagene). Names were converted to human gene symbols, whatever the organism studied; row order is not kept.

Column: Table1.docx-1-Gene_symbol
Genes (11): FAM120A, TRPM7, ELMO2, STAMBPL1, DLG1, ADAM9, TBC1D5, ZNF202, RIC1, DARS2, KIF1B

Column: Table1.docx-2-Gene_symbol
Genes (46): TFDP2, ZNF496, ZNF629, YPEL5, SCRN2, CNBP, FBXW9, THRAP3, PEX16, STK38, NUDT16L1, ZBTB44, TBC1D14, ARHGAP4, CREB3L4, RASL11A, KIF25, PDCD4, MRPL21, BTN2A2, EID1, SPNS3, CHMP6, PIGC, CCR3, GBA2, MT1F, ZG16B, ARL16, IFT54, MED29, SHANK2, ZC3H7A, PELI2, KLHL35, KAT5, SCAND1, CTAG1A, ERCC2, ZNF226, KLHDC9, SPPL3, TRIM63, TLE3, RAMAC, CKB
